Paper: PMC5517520 (part 13 of 64)
Source: Rummagene, which extracts columns of genes from supplementary tables. Genes are given as human symbols even where the study used another organism, and not in the table's order.

Column: 41598_2017_5960_MOESM5_ESM.xlsx-Supplementary_Table_5-Unnamed_57
Caption: (PKSP) search to identify novel putative substrates of these kinases. The resulting search produced 1234**5**  Supplementary Table 5
Genes (2024): HGS, SPATA31G1, SYNGR4, CNTNAP1, POU6F2, MPRIP, IGF2BP1, PAX9, PRSS55, MATK, TAS1R1, SBK3, RGS14, ZNF524, DSCAML1, GP1BA, RSAD2, STK32C, PIEZO2, ZMIZ2, DNAAF1, CELSR2, ONECUT2, TEX2, PPP4R1, KCNK15, NR3C2, ABO, MED13L, INCENP, CTTNBP2NL, LTN1, CWC22, MCTP1, FAM114A1, ANXA8L1, DCAF5, JHY, SLC5A6, BRD3, PDZD9, GLE1, LILRB3, KANK4, DHX38, RGPD1, SLC6A9, RAET1E, ABCA2, RANBP10, SPATA18, RNF182, RAPGEF6, LSR, ANKDD1A, ACHE, PPARGC1B, LMTK1, SLX4, ZBTB7B, HMCN2, CCNT2, HYCC1, C1orf35, RPL10, ELF4, CBFA2T2, SCRIB, CGB2, ASIC4, NCKAP5, GAREM1, STX2, HSP90AA1, TMCO4, EIF5, UBR4, SCAF8, SGPP1, CACNA1E, UNCX, PCBP2, NEURL4, ARL6IP4, KLRB1, SLC4A1, HEY2, PPRC1, CHGB, HOXB4, CDC25B, KBTBD11, MTSS2, KIF13B, UBQLN3, COP1, TRAPPC12, TCF20, SYN2, MAPK1IP1L, ROR1, NANOS1, LRIG1, MED15, PLEKHG3, TGFB1I1, CIPC, SAMD4A, PPP6R1, POM121C, MED16, MAPK8IP3, PLEKHA7, UNC80, SEZ6L2, BCAN, CEBPB, IRS2, LSM14B, ZFAND6, FAM193B, PTPRC, ASIC3, NAV1, TEDC1, FPGT-TNNI3K, SYNPO2L, TSHZ3, POLA1, WIPF2, ZBTB9, DMKN, BCL6B, KIF21A, SHROOM2, SHISA3, NUFIP2, GSE1, GAS2L2, BAZ2A, KIAA1671, TRIO, C1QTNF5, FCGBP, C10orf71, DSG2, VWCE, RUBCN, SSRP1, FHIP1B, C2CD2, FLVCR2, PRKAG1, KCNA4, PRR12, RNPEPL1, PDZD7, ARHGAP4, TBX19, BRSK1, MAB21L3, FN1, ANKRD11, SERTAD4, WIPF3, NEURL1, HTR3D, CHD8, BSN, USP17L1, MBTPS2, DUS3L, RAI1, ZIC2, ZC3H11A, KCNQ5, SPOP, MAGEA10, CCDC125, ZNF777, MAGEC1, MLNR, SLC2A4RG, USP8, SETD1B, ABCC6, RPGRIP1, EMX1, VWA5B2, IPO4, BAIAP2L2, BAIAP2L1, ATOSA, DEFB126, ARHGEF15, EMSY, KLF4, ANGPTL6, NR4A1, FAM133A, SPATC1, ICE2, IRAG1, PCNX1, SALL2, GRID1, TTBK2, WBP1L, NISCH, AJM1, CIART, NUPR1, AMOTL1, RNF213, PIKFYVE, MGAM2, CLEC14A, BRCA2, ZNF800, DGKG, PREX1, ZNF671, PNN, SLC7A6, CHN2, HUWE1, TET1, ACP7, ADRA1B, XPC, TAOK2, ZFC3H1, PPFIA2, SLC25A42, IRX3, SNAI2, GGA2, PRDM2, CD68, REXO1, ZFP36L1, SMPD4, EP400, LURAP1L, BIRC6, NFATC4, B4GALT2, ARHGEF18, FMNL2, KAT5, TTC16, KMT2B, CMIP, TNS1, ATP13A2, CCDC7, CDK5R1, FNIP2, PAX6, NR4A2, EEFSEC, BATF2, HPS3, CERKL, NUP210, ZC3H18, CREM, LRP5, BPI, EDC3, PHF1, ST6GALNAC5, USP25, DBX1, GDPD2, POU2F3, ANO2, BTBD1, METTL25, PKD1, MAFA, ASAP3, HCN1, BICC1, FA2H, MAP2K7, JMY, SIGLEC1, PPP1R15A, ADGRF3, NACC1, MICALL1, PDHX, HSPG2, PXK, PPARGC1A, AGFG2, CMKLR1, MUC21, MYOCD, PRR36, CCDC74A, USF2, CARMIL1, ZIC3, TSEN54, CACTIN, PPP1R18, DAB2, DDX39A, CYRIA, LAMTOR4, BARD1, SMAD1, CCDC68, DBNDD2, RP1, TFAP2D, KIAA1549, LYST, CLCN1, CROT, PDE2A, ARHGAP26, PACS1, SNAI1, CRAMP1, SLC35F5, PDE12, KNDC1, IRF2BP2, ATOSB, GP6, ZC3H3, CENPA, SPEG, TNS3, BRDT, RIMS1, NHSL3, SLC35F2, WDR20, NAF1, TPRN, IL4R, NALCN, IFNLR1, ERICH6, SIPA1L3, SGPP2, AGRN, LOC102724023, STK36, NR4A3, LZTS2, MYT1L, MYOD1, PRR13, NACAD, DMRTA2, ARID3B, DMD, NUTM2G, COL6A3, ATF1, DPP9, DEF6, MYO18A, PRPH, SMAP2, CDKL5, TOB1, FBXO41, ALS2CL, SH3PXD2A, ZBTB22, ZC2HC1A, OCEL1, DGKK, PSD4, CCDC39, CDHR5, FOXO3, MYO18B, ZCCHC8, NPAS1, DOCK3, KCTD19, RSPH4A, MAST3, OXR1, MEI1, STAC2, SLFN12L, MBD6, MESP1, GTF2F1, FAM227B, TMEM82, MAP3K12, ZNF550, STBD1, TRPC1, RGL3, DNAJA4, ESPN, MPDZ, PPP1R2C, VILL, BIN2, DENND4C, ICE1, SLC6A12, MAP3K1, TCP11L2, CREG1, HERC3, STON1, RPTOR, TNFRSF18, ZCCHC2, TAF4, EFCAB8, TMEM132E, ZFP92, PPIP5K1, AMOT, NTSR2, ACIN1, NEO1, SPIDR, CCDC177, TMEM40, ZDHHC19, XKR7, TASOR2, RGPD5, SUGP2, FAM120A, NDFIP2, HECTD4, SMTNL1, PRRX2, SORBS3, INPP5F, CCDC32, SNED1, PFN1, SLC11A1, DCP2, CTDSPL2, SOX11, ABCD4, H6PD, IMPDH1, MARF1, ARID4A, SLC16A13, WASF1, FAM170B, KCNJ2, ATXN7, NFIC, AP1B1, MRPL21, USP9X, MAP3K7, MYO9A, TBC1D10B, SNCAIP, FUT4, MUC2, USP17L4, ZNF358, NUP155, SEMA4D, DACT1, BEGAIN, GGA3, SPHK2, USH2A, POU2F2, NEK10, ASXL1, CPEB4, CAPNS2, PHLDB1, ZNF609, NBEA, WNK1, KCNJ13, TRIM8, CUX1, FKBP15, USP4, WASL, PHACTR2, MAGEE1, TSC22D4, RPGRIP1L, RAI14, ARMC6, MAP3K5, ZBTB5, PLEKHA5, PPP2R5B, CYB5R2, MAST4, RNF13, TAF6, TESK1, USP31, PTPN23, ITGB1BP2, TNRC18, ICA1L, PTPRN, HOXA11, KIF2A, SF1, GPRASP1, NCOA4, RFLNB, ABI2, PLEKHO2, INTS12, NT5C1B-RDH14, HSD17B1, CBLB, BACC1, KDM5A, DRD4, SLA2, SATB2, CCNT1, NFKBIZ, PPHLN1, ABL2, SCYL1, AKAP8, HERC1, ATAD3A, OLFML2A, POLD1, EXO1, BRD8, FOXA2, ANKHD1, DEPTOR, NAT16, PLEC, OR7E24, BLTP1, CCDC74B, CTDSPL, AJAP1, SRRM4, CARD10, BLZF1, INPPL1, ZBTB3, HOXB3, GOLGA7B, TMUB1, ACD, TCERG1, CGB1, POMZP3, ITPKA, IRAK1, SBF1, VGF, FLYWCH1, BPIFB3, C9orf50, AREG, MAST1, CCDC102A, C2CD2L, ZFHX4, FZD6, MUC5B, KCNK4, ZNF441, TUBA4B, MAD2L1BP, ZIC1, EGR2, CGB7, AKAP6, USP17L2, GOLGA3, INPP5J, MECOM, IFNAR2, PDE3A, TMC3, CBX2, REC8, HAVCR1, C19orf47, GRIK2, DBX2, NHSL2, ACACA, RALBP1, PPP1R3D, EZR, DBF4B, PTPRF, CHFR, KAT6B, FBXL5, RIPOR2, SRP72, ZNF395, TBC1D9, PATZ1, GPSM3, CAMKK2, PTPRD, HCN2, MEIOSIN, ATP1B3, NR5A1, INSM2, TLL2, TSC2, HIRA, PPP2R5D, BCAR3, GBF1, UBL7, SPN, RIN1, YME1L1, EPAS1, ITSN2, TTBK1, PLPP6, HLA-DOB, HCLS1, ZRANB2, LIMK2, TAF3, RGPD3, DNER, SEC14L1, HTT, PIEZO1, CYYR1, EDC4, TOPORS, PARVA, ZEB1, CLMP, ARHGEF10L, RIPOR1, PITPNM1, TET3, CHRNE, NKX6-1, A2M, CYP21A2, TBXT, REV3L, SEMA3B, ATP10B, NEDD4L, SLC30A3, ARHGAP33, CCNF, HCN4, SLC39A1, GGN, CIC, LOXHD1, MAGEB4, RIN2, ZMYND15, COL17A1, PHF21A, POLQ, TDRD3, NRAP, HEATR1, RPRML, HDX, PITPNC1, TMEM259, PCNX2, PARP8, BMPR2, ZNF592, RCSD1, SORBS2, CASR, MYH14, LGR5, ALPK3, ATXN2, ETV1, ADRM1, KCNC2, SLC4A7, DRP2, SP3, CARD14, ZC3H11B, USP28, AK7, RGL2, MAP4, DDIT4, RP1L1, ZNF526, TMCC2, SPRED3, SPATA7, MED22, COL8A1, HIVEP2, ARNT2, ATF6B, DSG4, RAP1GAP, GAREM2, MYRF, TLE3, UPK1A, KLK12, PAX4, HIPK1, PLP2, RDH8, SLC4A9, NFATC3, TYRO3, ANKRD36, PEX6, TJP2, ZNF503, UNC13C, VWC2, GREB1L, E2F4, TAGAP, NFATC2IP, MTDH, CAD, BMP2, PRRC2C, EVPL, ZNF236, JMJD1C, SRRM1, TBX6, MCM2, SMG7, KDM3B, SPACA3, KSR2, SYN3, MAGEA8, DLGAP4, SMARCAL1, ZNF575, KATNIP, HOXA4, MUC12, ATG9A, PWWP2A, UBE4B, ZFYVE26, ZBTB4, SPOCD1, SNAPC4, ARHGAP21, CEP126, CDC42EP1, ARHGEF4, C7orf33, PRKAG2, ZFR2, HOXA3, DOP1A, CELF4, RUBCNL, KCNH2, KIAA0586, PTPN13, DMP1, OTX1, MON1B, FAM149A, CFAP100, ZNF574, SIK2, GIGYF1, PDZD4, MAGEA11, OTUD4, COL27A1, TUBA1A, PIP4P1, SMG5, AAK1, ALMS1, NYAP1, MATCAP1, PRKDC, SLC4A2, ANKHD1-EIF4EBP3, B3GALT4, GRAMD2B, CFAP47, TMEM121B, SEC24B, ALDH16A1, ACAP3, FGD1, BZW2, INCA1, EFS, DENND2A, SEZ6, NUP188, RUNX1T1, RBCK1, IRF2BPL, C18orf21, SGSH, GSS, LYSMD2, CEP72, CDC42BPG, TOX3, EHBP1L1, RBL2, GPR179, SMAGP, CSRNP1, DLST, ELK4, PLXNA3, MCM10, NCKAP5L, PARG, DOCK7, ANKRD17, SGIP1, SHE, CHD4, ARSJ, KISS1, TMEM134, MZT2A, FRY, DENND2B, ETV6, ARHGEF33, OLIG2, CRB2, WFIKKN1, ZSCAN5A, MLLT6, ATF4, SERAC1, RSBN1L, GOLM1, KIAA1217, KCNMA1, RARG, SLC5A11, MMP19, P2RY2, ARAP3, ZBTB2, SMG1, TLE2, CACNA1I, LRRN4CL, GPR137B, MLLT3, QRICH1, PHOSPHO1, PAK6, RALGAPA2, ARR3, MYPOP, ASH1L, AHDC1, ACAD10, DUOXA2, TMEM171, TICAM1, ZNF703, PPP1R16A, WWC1, HS3ST4, SETD2, ROGDI, RTN2, COMMD3-BMI1, NICN1, SSUH2, CUX2, NFKB2, GTSE1, ANAPC1, ITGB4, GON4L, MACF1, LRIF1, PDE7B, E2F8, TJAP1, STON1-GTF2A1L, SPAG17, FBXO46, HSPA12A, PDZD2, BTG4, SLC7A14, RAPGEF1, TECPR2, TNS2, RARB, CCSAP, MYO15A, NKX1-2, OGFOD2, CDCA7L, IMMT, PRR14, SIPA1L1, ENDOD1, BAZ1A, ZNF362, CFAP97, BUB1B-PAK6, SLC24A1, CPLANE1, CNTN5, ANKRD13A, ANK3, EP300, LRP1, RNF166, NOTCH1, SCARF2, HAPSTR1, TGFBR3L, FAM110A, CIRSR, TSC22D1, SLCO4C1, PAN3, ZC3H4, PYCR2, UPK3B, SPNS2, SUPT20H, IRF9, NDRG2, IKZF5, CSTF3, WDR26, CCDC186, CXXC1, ECSCR, SLC4A3, ABLIM1, RPRD2, NAV2, RBM7, NRG1, ANXA8, PRKRIP1, LPIN1, RBM20, MRPS31, ERF, ESAM, CDK16, SP110, NYNRIN, DCDC2C, HRH3, ZFYVE9, PLCB3, DUSP10, PACC1, MYRFL, HELT, PHF23, MDN1, PRDM6, FNBP4, IL9R, PPM1J, ARID1B, C11orf42, DUSP7, PTGER1, ZFP36L2, OR2F2, USP17L8, BTBD19, PCDH7, TEF, ZIC5, KMT2A, NUP88, TNFRSF21, HEYL, LTBP4, POLR2A, HTRA3, UNC13B, RNF25, PEAK1, MAP4K4, CIAO3, NXF1, FNBP1L, TCOF1, BCAT1, NMRK2, TNFAIP3, ZNF544, FSAF1, LMTK3, RPUSD3, CEP152, NKG7, EPHB6, SLC7A4, UCHL3, CASKIN1, AP2A2, TANC1, CLIP1, ARFGEF3, RAPGEF2, FOXH1, PRP4K, BEND4, RALGDS, RAPH1, TNK2, FRYL, IGSF22, TMEM200A, POU4F2, PTPRS, AGAP2, RIN3, CBX8, HDAC5, PRKD2, USP35, KLF12, GFPT2, TBX18, FBXO15, SASH1, TMEM131, POLR1F, RNF225, MFSD2B, TRIM71, YLPM1, NOLC1, ANKS3, SORCS2, NRXN3, TRIM50, N4BP3, ACAN, BAG6, USP24, SP4, STRA6, SH2D3A, NEUROG2, CCNE1, PPP1R12A, CSNK2A1, FAHD1, ZNF541, SOX2, MAGED4, CAMK2D, PDLIM3, CD96, PHRF1, RASGRP1, ZNF683, YEATS2, TET2, PPP1R13L, FEZF1, LILRB4, TMEM102, DLG5, PLEKHN1, SIGLEC12, SCAP, PXN, ECI2, TMEM245, RNPC3, RAP1GAP2, PQBP1, IGF2BP2, PLA2G3, KDM5C, SDK2, FARP2, SDSL, GRM1, MMP3, RAB19, NUTM2F, ULK1, CAMK2G, CYP4A22, ZNF865, NOL10, FBXL17, CASZ1, SOX4, CHERP, ESRRB, CAMTA2, SIM2, RNF121, PCIF1, FANCM, MROH7, MAPK7, EMD, CD300LG, ZNF768, MUC19, PCED1B, CDK5R2, HNRNPH1, SMAD5, SYMPK, ELN, INTS1, PALM2AKAP2, LPIN3, IL4I1, FAM185A, LILRB5, PCDH11Y, SRSF8, NBEAL1, HMGXB3, MUC3A, TNIK, KLHL35, PAX2, SON, CDT1, NAA60, UNKL, CYGB, PPP6R2, TMEM25, ZFHX3, DOK3, PATL1, INAVA, GIT2, DSC2, CHRNB4, PLPPR3, ADCY4, DIPK2B, HIVEP3, LRBA, PRRC2A, EGR1, FAM135A, POLRMT, COQ6, TTC14, AGBL5, UHRF2, NRG3, HEATR3, MAP1A, MAP3K21, CD81, CENPF, HNRNPF, AUTS2, NFE2L1, FAF1, SYCP2L, ZNF827, SPP2, CHTF18, PER1, DNAJC6, NUP153, BCLAF1, FBN1, CAPRIN2, MPPE1, SSTR1, TWF1, BDP1, MAN2C1, MCM3AP, OBI1, SYNPO, PRAM1, NSMF, DSG3, ARAF, LIG1, HNRNPUL1, C4orf46, ADRB1, TRAPPC10, TP53I13, STRA8, PMF1, PCDH15, CELSR1, LILRB1, C1orf115, USP17L3, AMMECR1, NHSL1, MARS2, TRIP10, SEC24D, ABCF1, LMLN, ANKRD36C, HIRIP3, EYA2, UNK, NCOR1, ADD2, DHX57, ATAD2, GALR3, ADGRL4, SH3GLB2, HOXD4, PELP1, AFF3, CYP20A1, CCNG2, RLIM, KANK2, SOCS3, PKHD1L1, HSPB7, FBXL12, PLEKHG2, TKFC, IRF7, DAXX, PRUNE2, OASL, LHX6, CREBZF, PITPNM2, DOP1B, CRTC1, AXIN1, SBNO2, SWT1, RGP1, ABL1, ARHGAP27, NKX1-1, NID1, KIAA0232, PODNL1, OR52N5, SIRT3, SRCAP, UBE2E1, MFSD6, WDR77, MROH1, C16orf82, SPATA31F3, PRR23D2, YY1AP1, RBM22, PLEKHA6, RGPD8, KDM6B, GLI4, MST1R, KLF13, PPP6R3, EIF4G1, PTOV1, SCAF11, NCAPG2, NPDC1, ABHD8, IQSEC2, KANSL1, FOXS1, PPP1R13B, HOXC4, SCML2, PKP3, ATF5, RNF111, TBC1D2B, PCDH12, SCN3A, FAM219A, BLVRB, CHIC1, UTY, NARS1, ZNF853, PLEKHG4B, PPIG, TMEM200C, PHLPP2, AGAP3, SRRM2, DYNC1LI1, RAX, FOXO1, UBE2E3, EMX2, FAM133B, ZNF536, CDRT15, BICRA, KCTD7, IL15RA, SELENOS, VWA5B1, LTBP1, SH3BP1, MUC16, HELZ, CDK14, MAFB, MIEF1, RNF14, HTR5A, PC, HEG1, SOCS1, ZNF512B, C7, C1orf53, LMOD2, BAG3, DNHD1, ZNF335, TEKTIP1, ZXDC, RNF10, PDLIM2, ZDHHC8, ARHGEF40, CCDC88A, R3HDM2, ZSCAN5C, NR2E3, CXCR4, SLC8A2, GLCCI1, RREB1, PDSS2, ARHGEF5, TRIP12, TEAD4, TACC2, CENPT, CRYAB, COL12A1, SMARCA4, NIPAL4, RAB3IP, TCF3, PCLO, SALL1, ASAP2, DHX9, PPFIA1, ATF7IP, RANBP2, MYO9B, WDR81, SHLD1, DACH1, CUL4B, TMEM63A, STK31, SNX30, SPG11, GAB3, ITPKB, BNC2, CHAMP1, MPLKIP, DEFB118, JPH4, TEPSIN, SGCZ, REPS2, NHS, TUT4, PHLPP1, SGK1, TRERF1, MBD1, MEX3A, MNT, DLC1, SYNGR3, TCEANC2, METTL27, PMF1-BGLAP, STH, TFEB, GATA6, TSHZ1, MBD5, MYCT1, CLASRP, KLHL5, CCAR2, TACC3, BAHCC1, FLAD1, NTN5, LAMP1, ZC3H13, P3H1, MLIP, CAMK2A, MADD, SLC27A3, FOXC1, ARHGAP23, DHPS, TRAK1, FCHO1, NSD1, CLIP2, PPP1R37, SACK1C, ARAP1, TENM2, HSF1, PPARD, MUC7, MAMSTR, FERMT3, LAMC2, NUMB, ADAMTS9, PPP1R15B, MUC5AC, IRS1, ZC2HC1C, RAB11FIP1, MAP3K2, SALL3, RERE, NACA, HPS6, MTBP, ZSCAN9, MICAL2, BAZ2B, MYO10, EPG5, CYRIB, ANKRD12, EPS15, FAT3, LYPD8, BRPF1, JCAD, MYO16, NPHP3, LRRC41, SH2B3, TONSL, KMT2C, VIPR2, PARP1, OLIG1, DISP2, CCSER1, ZFP36, SASH3, KDM6A, RGPD4, ZC3HC1, PPARA, CSNK2A3, CAMSAP3, CHRNA10, TRIM33, SKAP2, INTS6, EPS8, ATAT1, PNISR, SNX33, RORC, GTF2IRD1, SFPQ, MAP3K10, PLEKHG5, FNDC4, MAP1B, SVOP, RNF167, ARID1A, PNPLA1, ZSCAN5B, NKTR, NIPAL3, GRID2IP, CEP170, MAPKBP1, PABIR1, VPS37C, OR2F1, MLLT10, RHBDF1, MAP7D1, SCAF4, SNX15, BCL11A, ATG9B, DCLK2, CADPS, USP37, GZMK, NPAS3, PAX8, POM121, PPP4R3B, RNF126, TNXB, MCM4, DLAT, PALLD, SIDT1, SRGAP2, THRAP3, BICDL1, KIR2DL4, PIK3CA, FLRT2, HJURP, DACH2, MEAF6, BCL2L12, NCKAP1L, AMER1, TIPIN, DCLK1, CHRNA3, SDK1, RADIL, CNKSR1, MAGEA12, CDC42BPA, PRR11, PDLIM7, MICALL2, L3MBTL3, LIN54, CATSPER2, TWIST2, APOB, JAZF1, NCCRP1, UBE2O, ANKRD6, PI4KA, SHB, MCPH1, MRGPRD, ROPN1L, NAP1L3, TMEM151B, ING3, C10orf105, SHANK3, SPIRE2, ARHGAP32, C10orf90, SEC31B, TRAPPC14, SOHLH1, TCF25, E2F1, ABLIM2, PPP4R3A, SCN3B, PPP2R5E, UNC13A, RNPS1, MAST2, TIRAP, UTF1, SKI, BCL3, DPP7, RALGAPA1, JMJD6, PIK3R4, PHLDB3, TNKS, PRG4, TMEM209, KSR1, ATP8A2, SLC4A8, EXD3, NTN3, KLHDC7B, C11orf24, MGA, SNAP91, SACK1E, PIP5K1C, ELK1, SEC23IP, SPAG6, PACS2, DNM1, TCF7L1, CDH23, SPRY4, ATOH8, PRKD1, PPOX, SGCA, ZNRF1, PEX16, TC2N, DVL2, UBTF, TEX44, GRB10, OTOP1, RFX4, KCNN3, PSMB9, TGIF2LX, RHOBTB2, GAS2L1, DNAH17, DONSON, CISD1, SYTL2, SMTN, CBR1, MARVELD2, PIGN, PRRC2B, CARMIL2, ZFPM2, TNNI3K, C1QTNF6, BMI1, MICAL3, WNK2, LILRA6, ZFHX2, ZCCHC14, EXOC3L1, DENND4B, NLRP10, CDK17, ANO8, DOCK6, RBM33, SLC13A3, TMEM163, ARMC5, SH2D3C, MPHOSPH9, NEURL1B, DYRK1A, SPAG5, XRCC1, WIPF1, SKIDA1, TRIM67, SORCS1, FBH1, HYDIN, KIR2DL5B, IL34, ZMAT3, CAMK2B, PPP2R3A, BICD2, AKAP3, KLF16, CHD1, EPX, KIR2DL5A, BBS2, GMEB1, CBR3, ICAM1, CEP89, STAT6, DNAI2, UBN1, BRWD3, PI16, SLC39A6, FBRS, ARMC7, MIDN, CHD2, JUP, UBAP2, GMEB2, SH3TC1, CLMN, UBXN4, SYN1, NF1, HOXD10, OR1J4, RAB11FIP5, ASXL3, ELF1, WASHC1, MSX1, PRICKLE3, IFFO1, CRACDL, PIK3R2, C2CD3, BRD10, SPTA1, CKAP5, FAM53A, BHLHE22, APBB1, RTL8C, DMAP1, RIBC2, MPZ, USF3, DLGAP3, RFLNA, FHDC1, KLRG2, ARHGAP22, RELT, TCF7L2, SSC5D, OTOG, TEX15, EDEM1, MZT2B, MTMR3, TNKS2, CDSN, ENTREP2, SEC16B, SCML4, MAPT, SYNE1, ARID4B, CMYA5, NAV3, ATXN7L1, L3MBTL2, RNF157, MLLT1, TULP4, FOXB1, SREBF1, RAF1, PODXL, SYNPO2, ZCCHC10, SP8, FBXL19, PATJ, IL21R, IGSF21, STARD9, SSPN, BICRAL, OXER1, GLIS2, SLX9, PRDM1, MTUS2, TANGO6, PTPRN2, GALNT15, FAP, PCYT1B, DYRK1B, ARX, MKS1, LRRK1, MAPK11, SPATA31E1, UBR5, NFIL3, SETBP1, CPB2, UBAP2L, SMG8, SAMD14, UBXN7, TMEM131L, FAT4, WDR72, GPRIN1, CEP295, AHCTF1, PBX2, MAGED4B, C20orf204, TMEM217, ESPNL, NYAP2, PHF21B, PANX2, DVL1, TBX5, BRD2, AKT1S1, SLC34A3, BRD4, PRR23D1, ZSWIM8, NSUN4, ABI3BP, ZBED6, ZNF318, SCAF1, EXPH5, AIRE, SEC14L5, ACTRT2, PGAP1, KRT16, KRABD3, LENG8, DIP2A, SLC35G4, CYP4A11, SLC9A2, ZNF687, ATN1, NBEAL2, DEPDC5, MADCAM1, SPTY2D1, CGB3, HDGFL2, DOCK1, PROB1, SHANK1, OR7C1, NUP214, CREB3L2, KEL, MYCBP2, QSER1, PRKCSH, MUC17, SLC9A6, EEF2K, ZC3H14, MMP10, TRA2A, DMXL1, TENT4A, ACTN3, SLC45A1, KRT15, CREBBP, RIMKLA, TIGD3, ANKS6, TXNRD1, EPPK1, COMMD9, BTNL9, ARID2, TMEM201, NECAP1, LHX8, TNK1, ULK2, SENP3, SETD1A, FCHO2, NAGK, FLNC, CDK13, DIP2B, LCORL, CEP170B, TRIOBP, HIC1, TTN, FARP1, C5orf15, TBC1D25, POU2F1, NR1D1, ZBTB32, TG, RSF1, NRG2, SACS, MEX3B, MYBL2, CRTC2, CASS4, MINDY4, FYCO1, TOR1AIP1, PTPRB, AFF2, TMED3, MGAT4B, ROR2, GRIP2, MAP1S, CLASP1, CELSR3, APC, TELO2, ZBTB46, PPP2R2B, TPBG, VPS51, RBMS2, EIF4A1, RGPD2, SLAIN2, IMPG2, HADHB, USP40, CREB3L1, HIVEP1, MEPCE, DMXL2, PIK3R5, MEGF8, INTU, PIAS2, TOX2, KMT2D, TNFRSF8, NSD2, TMEM74, KLHL1, MDM2, CABYR, ELK3, TMEM151A, COMT, OGFR, VPS35L, TMEM44, ZMYM1, C9orf43, CDCA5, CCDC66, KCTD8, ZNF469, SNAPC2, PTPA, LY6E, RARA, PPP1R26, TOX, BCL9L, GTF3A, ZNF696, SLC4A1AP, HNRNPDL, PTPRG, MUC3B, CUL9, ANK1, ZNF583, FAM199X, OSBPL7, AMBRA1, GFI1B, PCDH11X, HOXD13, LCAT, NUP42, RRP12, IRX4, GPS1, ZNF410, CHD9

Column: 41598_2017_5960_MOESM5_ESM.xlsx-Supplementary_Table_5-Unnamed_58
Caption: (PKSP) search to identify novel putative substrates of these kinases. The resulting search produced 1234**5**  Supplementary Table 5
Genes (1525): ZNF704, VCPIP1, NRROS, CSHL1, DNAJB5, IKZF4, SBNO1, CSF1, IL7R, RASGRP4, MAP4K1, CFAP263, ARMH3, LSP1, ATP13A5, WDR31, CAB39L, URB1, HEATR1, CEP63, DNAH10, TAF9, SIGLEC14, SRSF2, OSBPL5, GOLGA6L1, MSANTD2, SPMAP2L, SETD5, MUC3B, TDRD1, DNHD1, NARS1, NOTCH3, VN1R2, ENOX2, KCND2, GTSF1, WFIKKN1, ARAP2, MYO3A, STOX2, LIN9, LRFN2, IPO13, PCDHGA11, SETD2, WDHD1, AGBL4, GPR4, DSEL, TRIB1, SPATA31C1, SEC24A, SETBP1, SEC16A, R3HDM2, KPNB1, FAM90A22, NAALADL2, DOK6, LMAN1L, CERS4, INTU, HSPG2, ULBP1, MLPH, GLDN, MUC16, ZMYND8, FOXC1, HAUS1, DUS3L, TMEM63C, DNAJB1, MBNL2, EP400, FAM217B, GTSE1, CCDC88B, MYOCD, LAMA3, LMOD2, HMX1, HTR4, DHRS4L2, E2F1, TRMT5, VPS13C, ARHGAP11A, FAM131B, SALL2, TBC1D4, BAZ2B, TSC22D3, BRCA1, SLC13A3, BTNL9, ZSCAN29, SMG5, TLE4, SOBP, DCHS1, EEF1G, ABTB3, KIAA1614, METTL27, CPD, CENPX, ATP8B3, PIP5K1A, FAT1, TOE1, MIOS, KRT16, ITGA2, ARPIN, ASAP3, PPP2R3B, ASH1L, ITGA9, PROKR2, BRD4, CDH1, HNF1A, ZNF544, IER5, SPAG11B, C9orf78, GABRA1, ZMIZ2, RGL1, SLF2, SORCS1, DNAH2, PLAC8L1, XPO7, MAP3K9, RGS22, MCM3AP, RBBP5, SH3RF2, SEM1, WDSUB1, PRKAR1B, KCTD19, SMARCD2, HECW1, ATXN1L, HEXD, TMEM163, SULF1, SPATA31D4, CDK6, ARHGEF4, TRIP13, RBBP6, CHD7, POLR3E, NME5, ESCO1, RFX5, NUMA1, ART5, CNOT12, SLC30A6, CXCL11, SOFU1, DTX4, PDE6B, ADAM15, KANSL1L, ATP2A3, NUP35, ATG4A, RGP1, CIT, SCARB1, GPRIN1, RPE65, SLC5A2, MPP3, GTF2A2, FBXL3, PI16, EPN2, NCBP3, PEAK1, PLCXD2, ARHGAP4, VPS37A, YEATS2, CD96, DMXL2, ARAP1, PCGF6, PLCL2, NCAM1, EN2, SLC5A6, CSPP1, SPATA31C2, SMAD3, SYT9, TFRC, TRRAP, TTN, NFATC1, NRK, JMJD1C, RPUSD2, GSS, CFAP47, HEATR5B, PLEKHA7, MOCS1, NFE2L2, MARK1, LRRC36, NPAP1, UNKL, ABCC1, MAGI1, FOXO1, TDRD9, GOLGA6C, BAHCC1, TCOF1, TUT7, BMPR2, SPATA31A1, NSUN7, PKD1L1, STXBP1, TAB3, RTEL1, RPF1, SLC22A17, DNAH11, LMAN2, BRME1, RASSF5, CLCN7, HOOK3, FRY, PRRT4, PLEKHH1, PCBP2, CANX, TBC1D1, VWA5B2, BICRA, HCFC1, C18orf63, VNN2, ADGRV1, CABIN1, MYOF, ADAM17, TNKS2, PRC1, GRM5, MKI67, TACC2, TRERF1, NAPRT, ALPK2, UNC5A, MAP3K4, BCR, GDAP1L1, KALRN, INAVA, POLE, BIVM-ERCC5, IL16, CREB3L4, CDC42BPB, ZMIZ1, QKI, ZFC3H1, HAUS6, EXOC1, EMSY, KIF14, FNBP4, GUK1, JPH2, DROSHA, MAST4, HYDIN, TLX2, COCH, H3-5, DOCK5, RTL3, HEATR6, ABCA2, GPR179, ZNF296, PPRC1, FAAP100, CHST7, GLB1L3, STXBP5L, LRRC37A3, GID8, KCNK7, MZT2B, TLK2, ALDOA, FHOD1, INTS1, FMNL2, SENP6, PSG1, SIGLEC5, FLVCR1, RIMS4, C1QTNF6, BAZ1A, MUC19, TCF4, RNF139, SLTM, PROP1, ARHGAP24, NXF2B, RUSC1, LDLR, SLC22A6, AEBP2, RTL5, DISP1, KANSL3, FAM186A, CCDC50, FLACC1, BAG1, DYSF, ZFHX3, KMT5A, SHISAL2A, ROBO1, ANKRD31, SCNN1D, ADAMTSL4, USP17L1, FBXL19, ACACB, EDAR, SPSB3, TMPO, CD163, CYB561, RAB11FIP2, CEP295, UBE2G2, LARGE1, TFAP2D, VRK3, RUSC2, ITGA10, SAMD15, P2RY2, TLCD4-RWDD3, MAOB, SNCAIP, PAXX, OBI1, CTNNBL1, HIPK2, MAGEB6B, SLFN14, CNGB1, MED17, CDC42BPA, ZC2HC1C, FLRT1, CDKL2, MEIOC, LRRC9, TEX14, OAS1, H3-3B, GPT2, TET1, MYPN, FOXA1, IGSF9, CAMK1G, LRRN4, LRRC75A, PTPN13, DIP2C, INAFM1, WIZ, PRRC1, CATSPER1, OSBPL10, LRTM3, SPATA2L, ZNF652, TMEM132C, ZNF691, MARF1, SACS, GMNN, STXBP3, ATM, WWC2, ZNF407, ARHGEF17, KIF17, STK3, DOP1A, GLI3, SAMD11, KLF10, TWF2, AFF3, UNC13C, P2RX3, SP2, CANT1, SPCS2, ZNF783, PRPF39, GRIP1, TRAPPC14, ANK2, HERC1, ATP13A3, KCNH2, PROSER1, GPR108, LMTK3, TMPRSS11D, DAAM1, PMFBP1, TMEM255A, STAT3, NXF2, ZFYVE26, FAM151A, BTBD8, CENPL, TMUB2, TRPS1, TRABD2B, ULK1, PLCG1, KCNA6, COPS2, SH3RF1, RNF167, SLC23A2, NKX2-6, UTP6, KIF18A, PCDHGA4, FGD1, EFCAB8, FBXO30, COIL, CHAF1B, PIAS3, CEMP1, LCOR, COPG2, SCNN1B, SZT2, SACK1D, PRR12, CMYA5, SPMIP7, ZC3H3, TTC28, BEST3, MUC6, SOD2, HIC2, ABCA4, TAF4, KIF2B, UTY, ARID1B, SLC9A7, APBA1, FOXM1, AMER3, TTF1, AP1M2, ZMYM2, ARHGEF25, RBBP8NL, SEC31B, PPARD, SEH1L, PPP4R3A, KCNA3, TMF1, PLCG2, IL1RAPL2, LAMA5, FERMT1, FAAP20, ZNF462, FBXW2, TNS3, SPACA4, MAST3, WASHC2C, RNF220, UPK2, ISLR2, LRRC4, RUBCNL, TRAF3IP3, TYK2, SART1, IRF1, CCDC141, ABCD3, ADAMTS19, PSMC3IP, SNX13, THEMIS2, ALG13, SCRT2, FMN2, SYBU, TAF6, UBAP2, BTBD6, ABCC6, KIAA1671, CCSER1, SPAG6, PCDHGA10, SORBS2, MEGF8, FOXK2, GIT1, TMEM174, HMCES, DLAT, IFT74, CD80, SRRM2, MEPCE, CDK5RAP2, SLC8B1, ELMOD3, RPL8, PAX2, LBP, TRIP10, ST3GAL4, DSP, KIAA1328, KCNAB2, FRMPD1, MYO3B, PALD1, TRIB3, OPRK1, RTN3, SEMA6C, PTPRT, TRPC7, PSG8, MIGA1, UQCC1, MYH10, VGF, GIPC3, SPATA31A7, MEF2A, PTPRJ, AFTPH, COL6A3, PSMG4, GJA9, HOXD3, DLG2, PTRH2, ATAD5, S1PR5, OGFOD3, RFPL3, PLK2, FRMPD3, SLC28A2, NWD2, H3-4, CDH12, DNTTIP2, MBD5, FAM89A, CCDC73, UBR4, INTS14, NMUR1, RNF213, HIPK1, WDR87, PRUNE2, PRR14L, TNFRSF21, NMT2, NTRK2, NRBP1, NIBAN2, FBXL17, GPR146, SPHK2, ABCB11, PIK3R3, CADPS2, ANKRD52, KIF3A, MCM3, HOXA2, SPEG, SMAP2, KANK1, RELL1, DNMT1, PLCH1, FCAMR, LRRC10, TNIK, AFF4, ATP11C, TLR7, DYNC2I1, LACRT, SPATA31D1, WWC3, SLC5A7, LRRC18, FBF1, ZFHX2, ZFAND3, DNAH5, ZFP36, KIF11, ZBTB20, TRAPPC9, WNK2, NOSTRIN, AOC2, SMIM14, ANKFN1, VPS11, ZNF638, FYB1, TRUB1, NCOR2, YIF1B, ATR, CUBN, LOC400499, RBMS2, PLEKHG6, TUBGCP2, UGGT2, NEK2, SLAMF6, SLCO2A1, PDE4D, ATOSA, P3H4, RAPH1, SLAIN2, FCHO2, CDC42BPG, NAV1, PCDHGA2, ERF, SEC11A, CIMAP1A, GRAMD1A, CPT1C, PIGV, PLB1, GGN, FNDC4, CATSPERB, RPGRIP1, ANKRD30B, TENT4A, BCL9L, DYNC2H1, C9, TULP1, IDUA, SH3D19, GATA4, F11R, TRIOBP, AZI2, SPATA7, WASHC2A, RASA3, KDM2A, USP9Y, CD164, SRSF8, CHD9, APOC1, EYS, MTTP, SPTLC3, TRIP12, PDE4DIP, FSAF1, VPS53, CECR2, WEE1, PCLO, MPV17, KAT7, RBCK1, BPIFC, KCTD13, RANBP9, SNRK, KIF18B, DNAH9, MTCH1, COL17A1, MRPS35, CCNT1, CDH2, LAMA1, TMEM201, TCF12, KRT84, MAST1, MARK3, MED12L, GP5, DDX10, ABI3BP, HINFP, SNAPC2, CCNYL1, METTL13, PABPN1, THSD4, MORN1, DNAH3, ESPL1, ZNF592, ZCCHC2, ARSK, PSG3, SMAD7, SMAD5, CCNH, PIM1, BTNL3, CAMSAP3, RPS6KA4, ACOXL, FLRT3, INTS11, JAZF1, CUL5, TRMT1, ZNF212, SNX7, IER3, ATF4, ARHGEF38, LIMS2, KIAA0586, ATP2C2, TTLL2, COL14A1, UTS2, RFPL4AL1, RNF149, ELP5, CYP2B6, GLI2, NDRG4, GFY, MAPK8IP2, PAPLN, PSG6, ZC3H6, NPR1, E2F4, FLI1, ACACA, PNKP, DOCK1, AMOTL2, HGS, AMH, PLEKHG2, CHL1, ZFAND4, SLCO1B1, NPAS2, FLVCR2, MYO10, RCAN1, CEP43, ERG, TNNI3K, DSC1, SLC22A2, PARP10, KLHL34, PSG11, ASB2, CD163L1, SEC23IP, GBF1, CNOT3, SHQ1, MAP3K11, CNOT1, USP17L2, ARHGEF18, ZNF157, NEO1, DEPP1, KCNK4, MAML1, TNKS, MEAK7, EPG5, ZNF746, ERVV-2, WDR25, MAPKBP1, OTOG, BPIFB4, MUC12, GTF3C2, LMNTD2, CCT8L2, DLEU7, CPOX, MS4A12, SPAG11A, RRAGD, TRIP11, TRAPPC8, MAMLD1, ITGAM, USP9X, ATP6V1A, ZNF250, HLX, CCT8, ZNF226, DNAAF8, INHBB, FREM3, DAB2IP, ZFHX4, TICRR, PPP4R2, NEDD1, PDE3A, IGFLR1, TRPC3, MAGEA12, SCN10A, AP2S1, MAGEA2B, BLTP3B, ERVV-1, F2, GPHN, NUP98, DPYSL2, FLNB, KDM2B, MUC5B, TMPRSS3, CNTNAP1, GOLGA8F, SGCA, PASK, LOC102724197, STAB2, GRIN3A, INPPL1, PREX2, COL6A5, MEGF11, SCAF8, E2F5, CEP164, PPP1R15B, PROKR1, GDF15, BRCA2, CCDC17, MS4A7, GTF3C4, EGR4, SEC24C, MNT, IL17RB, AGGF1, PLEKHJ1, PAPOLA, SHLD2, SYTL5, ZNF618, TCEANC, ZNF469, GPR149, TMEM179B, PREX1, NCKAP1L, MIA3, PCDHB13, EZHIP, MAN1C1, PDZD4, ATP13A4, AHI1, PHF21A, FAM13A, BCL11A, SPATA31F1, ESS2, KLF14, FPGT-TNNI3K, SH2B3, EIF2AK2, OR10S1, MTUS2, TCTN2, PHTF1, PLAG1, BIVM, EZH2, VWCE, EEF2K, PSG5, ZFAT, CRACR2B, IKZF5, KCND1, GNL1, THUMPD2, SLC12A1, DUSP10, COL20A1, EP300, SPATA31A6, RREB1, UTP14A, WDFY4, USP26, SCAF11, INPP5D, ZNF568, CLEC16A, LRRC37A2, C1orf116, CAPN15, PDE4C, SETD1A, PCNX1, MTERF2, ZNF106, HSD11B2, ZUP1, ETV3, SEMA6D, CDH16, TBL2, LIG1, CUL7, ZNF281, ZNF862, ATP13A1, RBM44, PAM, LAMP1, SRRM3, CRISP3, SLC9A4, CPA6, E2F8, POLR3A, USP22, OPLAH, PLCE1, LTAP1, KCNC2, DCBLD2, ZNF804B, SLC12A9, PLEKHA5, ACSS3, SYCP2, MAP1A, GTSF1L, CSRNP2, FERMT3, ARFIP2, KCNA10, GRID2IP, CNBD2, UBIAD1, ESCO2, CNGB3, COL18A1, SPATA31A5, KIF1B, C3AR1, SPATA31D3, SHF, LAX1, BRD10, DDX42, BIN1, ASXL3, TBCC, SYNE1, LNPEP, PDE4B, ERCC6L2, HPSE, EPHX2, KCNA2, FHDC1, SLC10A5, TMEM135, KIAA1191, RSPH6A, MPST, PAK1, IRS2, RIPOR2, PMM2, ABCA3, DHX29, SCYL2, ATP6V0A1, H3C15, KIAA0232, PTPN22, PRDM15, PNPT1, COBL, CACNA1S, BCAR1, COL10A1, TRIM31, ALG3, ENPP1, KIF1A, SRMS, PCBP1, PRPF4, LAMC3, NPHP3, IGSF10, CDC5L, PKP4, STMN1, AKAP3, TIAM2, CNKSR1, LSM12, PHLDB1, TOX4, ARHGEF19, SDE2, POP4, CEP350, MUC4, FRMD4B, SYNPO2, MYO9B, TXNDC2, SEC31A, DHRS4, RNF44, AKAP9, BSN, HNF1B, PACS2, C8orf74, PRRT3, TAPBPL, PRKD3, ABCF1, TCEAL1, ZNF189, PTK2, PTCH1, SYNJ2, PPP2CA, METTL25, PACSIN1, USP15, TLK1, ABCA7, FLT1, CSH1, PPARG, STRN4, A2M, CLSTN3, PSG9, ZNF254, EIF4G1, EFCAB6, KCNE4, ACSL3, VPS13A, ISLR, PIK3CB, MSL1, PRIMPOL, BCLAF1, PPP1R15A, NET1, PHF3, GOLGA6L22, ILF3, POU2AF3, ASAP1, BRAT1, ZEB2, TRHDE, GARIN4, TRIM16, SLC36A1, LRRFIP2, PTPRA, SLC4A11, BICD2, FSIP2, PSG7, NBEA, ZNF608, KAT6B, NFIA, YTHDF3, GIPC1, FBXO5, KCNA5, RYR3, GALNT5, TMEM59, RFTN1, CEP170B, MPHOSPH8, SMTNL1, ZNF282, HUWE1, ESRP1, MCHR1, ARAP3, MTUS1, RNF123, RFPL4A, PSG4, LYST, EIF3E, RIC8A, DUSP15, ABCC3, DTX2, HMG20A, PCARE, CACNA1F, MYH15, LRRC37A, FLNC, INVS, SLC17A9, GOLGA6D, PKN1, SHANK1, RALGAPA1, NHSL1, TNFRSF13B, MSI1, TLE3, CXorf66, MGAT3, DIP2B, KDM6B, TBCD, KIAA1217, KMT2B, GOLGA8S, PLEKHM1, ITGB5, ZW10, RAD51C, LMNTD1, H3C1, EPPK1, PRSS35, SLC22A1, LRRC4C, ADGRB1, XCR1, TMEM131, HS6ST2, C10orf71, KIF19, ELMO1, KRT25, CLN3, MAG, ATP2C1, SYNPO2L, RIN3, POSTN, LPIN1, MMP17, H3-3A, RNF224, GOLGA6B, FMNL1, DEPDC1B, ABI1, SMC6, MPDZ, PROC, RAP1GAP2, BNC2, MTBP, ZHX3, ARPIN-AP3S2, GDF6, DMD, PAICS, RFX7, DYRK3, OR52N5, GSE1, KTI12, YTHDF2, RADIL, VSTM2B, ZNF280A, HELZ2, ELK3, PXYLP1, AFDN, GLYR1, VCAN, TACC1, DBN1, SPRYD7, CHTOP, PRR36, KCNJ3, FAM78A, MYO15B, CSMD3, KANK4, FOXD1, WAC, WRNIP1, AGPAT2, CR2, DIDO1, ABL1, LOC102723996, CFAP119, TIAL1, PTGES3L-AARSD1, ANAPC10, CRAMP1, PURG, FANCI, NPHP4, SLC5A1, ABCA12, PRKAR1A, TFCP2L1, DGCR6, PDZD2, LARP4B, SDK2, SPDYA, VGLL3, SMAD1, FHL1, PCDHGA6, PDLIM4, MATR3, ATRIP, HNRNPUL1, ARID5B, SOX6, GPATCH1, TMEM200A, TNFRSF13C, CDK5RAP1, DNAH14, GPATCH4, C10orf105, DNAH17, THRAP3, MYLK, NPHS1, ATP10A, OBSCN, AUTS2, TUT4, OR2AG2, NAIP, PLEKHM2, ADPRHL1, PITX1, ADGRG4, DPYSL5, RORA, TSC1, TRIM71, LCP2, EXOC6B, CYP7A1, PHLDB2, LATS1, FAM135B, HDX, MBD6, NCOA1, ZNF684, NAALADL1, GPATCH8, USP17L3, ARSF, PTPN20, SLC6A5, DMGDH, TENT2, KMT2C, AGMO, TNRC18, EYA2, SPAG1, ABCB4, KIAA2012, GOLGA6A, CIC, ABCA1, PRKRA, MLKL, MAP3K3, ZFPM1, XPO5, ICE1, GOLGA2, PKP3, CACHD1, NDUFV1, DENND5A, ERP44, PTPRB, PTPN4, COA8, PITX2, UTP25, ZBTB25, ADAD2, CACNA1C, KANK2, MEF2C, CD36, TFAP2B, LAMA4, DMP1, VPS13D, MAPT, MGA, TOM1, TNK1, LRG1, ARHGAP20, MUC1, CDKL5, MAGEA2, DXO, CAPS, KCNA1, KLHL35, PODN, ARHGEF1, FBXO6, CSPG5, NR1H3, H3-7, UHMK1, PTPRF, SCEL, SCRIB, DACT2, ARHGEF5, PTPRS, VAX2, TLE2, GPCPD1, CDAN1, KPTN, HMGXB3, APBA2, PCDH15, FAT3, GLI1, GINM1, SPAG16, TSC2, ADGRF5, ZNF438, PER3, PCDHGA1, SRCAP, BRD1, PTCHD1, MUC5AC, KCNA7, PTCRA, TNRC6B, YRDC, RIPOR1, BCAS3, TRAF4, COL6A6, STAT1, IREB2, GOLGA8A, ICOSLG, ZNF682, UBE4A, PCDHGC4, CAMK1D, MPLKIP, ZNF268, PARL, CACNG3, OXGR1, ZNF483, CAB39, OGA, MERTK, KMT2D, ATG4B, PRND, SACK1C, AAGAB, PHRF1, ZNF700, MAP7D2, UGGT1, ARHGEF10, OTUD1, NCKAP5L, INO80E, VRTN, METTL17, HYCC1, ANKRD62, KASH5, CFB, AOC3, NUP214, ABCB1, MMACHC, FGFBP1, NUCKS1, PCDH8, DHPS, HOXD10, PRPF31, SEMA4C, SCARF2, ZNF541, VWF, TSHZ1, SALL4, PCDHGA9, APLF, PLPP1, PCDHGA3, PKHD1, LRIF1, FNBP1L, ECH1, PCDHGA5, RAD51D, CFAP54, PPEF2, MPHOSPH9, DLX6, ARHGAP32, GSK3B, PTPRC, LIG3, PKD1L2, MCMBP, LRRC8B, PTPRZ1, ANKRD36C, ERBB3, JAML, SPATA31A3, MRTFA, GOLGA6L6, APPBP2, GOLGA8B, KBTBD3, LVRN
